Paper: PMC6476175
Source: Rummagene, which extracts columns of genes from supplementary tables. Genes are given as human symbols even where the study used another organism, and not in the table's order.

Column: v1.xml-Table_1-Gene_Name
Genes (41): RCN3 PPIA TXNDC5 FKBP10 RCN1 CANX PDIA4 PLOD3 TXNDC12 CRTAP P4HA2 HSPA5 P3H1 MRC2 PLOD1 FN1 LGALS3BP CALR HSP90B1 PRDX1 CKAP4 VCP ANXA2 GOLIM4 PDIA3 PPIB ERP29 TMX1 DNAJB11 LMNA P4HB FKBP4 PLOD2 CALU FKBP9 GLG1 UBC PDIA6 SERPINH1 P4HA1 ERP44
